Paper: PMC5830189
Gene lists read by software from the paper's tables and supplementary files (Rummagene). Names were converted to human gene symbols, whatever the organism studied; row order is not kept.

Column: v1.xml-Table_1-Peptide_protein_target
Genes (9): XIAP, ATM, BBC3, PMAIP1, BAX, IFI27, BCL2, TP53, AIFM1
